Paper: PMC6856527
Gene lists read by software from the paper's tables and supplementary files (Rummagene). Names were converted to human gene symbols, whatever the organism studied; row order is not kept.

Column: 41598_2019_Article_53111.nxml--Biomarker
Caption: was overall good, except for the SNVs that did not pass imputation QC (Table **7**)  Location and annotation of novel top GWAS hits from the present WGS associations that were not reported in our previous studies with genotyped/imputed dataADACASP-8CCL11CCL20CCL23CD244CDCP1CST-5CX3CL1CXCL1CXCL11*CXCL9*FGF-5MCP-3ST1A1STAMBP*TGFB1TNFBTNFSF14uPA
Genes (14): CCL20 STAMBP CCL11 CCL7 CX3CL1 CDCP1 SULT1A1 TGFB1 CD244 LTA ADA CXCL1 CCL23 TNFSF14

Column: 41598_2019_Article_53111.nxml--Gene
Genes (28): CXCL1 ZYG11B CXCL5 TGFB1 CD40 ADA CCL25 CCL8 TNFSF14 CDCP1 JMJD1C IL18R1 LTA PAN3 MEP1B ACKR1 CD6 SGF29 MMP12 CST5 IL15RA CXCL10 CD244 HLA-DRB1 FLACC1 IL10RB MMP10 ACKR2

Column: 41598_2019_Article_53111.nxml--Gene_name
Genes (6): CCL23 TNFSF14 IL15RA CD40 IL18R1 CXCL5
